Paper: PMC8376965
Source: Rummagene, which extracts columns of genes from supplementary tables. Genes are given as human symbols even where the study used another organism, and not in the table's order.

Column: 41467_2021_25175_MOESM4_ESM.xlsx-Data_S4-Supplementary_Data_4_Genomics_gene_lists_and_targeted_sequencing_regions
Caption: metastatic castrate-resistant disease, including men who received conventional and experimental systemic treatments (Supplementary Data **1**)  Supplementary Data 1-11
Genes (592): RMI2, ACSL3, PRKAR1A, LGALS3, SPOCK3, MED12, RASAL2, ITGBL1, S100A9, PTPN3, KDM5A, HSP90AA1, NME1, SPTA1, FGF3, BCL6, TET2, PDGFRA, SNAPC5, CYP2D6, HPSE2, TAF1C, ARMC5, SOX10, SOX3, MSH2, JAK2, FOXO3, UGT1A3, MYH14, TPM3, PRB3, GRIN2B, GALNT2, ADGRA2, CACNA1H, PIK3R2, SETBP1, BRAF, PTGS2, DST, ATRX, KCNB2, EDARADD, HOXB13, GNAS, NPM1, EZH2, UGT1A1, BCAS3, FGF14, BRCA1, BMPR1A, CARD11, GADD45B, REXO4, MGMT, STAT3, MAGI2, GNA13, IGF1R, FGFR1, KRAS, SIX3, BMP8B, ERG, FOXL2, UBR2, ATAD2B, KMT2D, ARID2, DUSP8, MYCN, LHX3, RPA1, RXRG, TSPAN31, C11orf65, MDM4, CDK11A, JAK3, BARD1, TNFRSF14, BRIP1, ACTN4, TRAF7, BCL2L2, GREM1, GCOM1, FGFR2, CDH13, ABL1, TSC2, KEAP1, NCAM1, GID4, BORCS8-MEF2B, HOOK2, SF3B1, TMEM127, CSF1R, CREBBP, SIRT1, SOX2, LRP2, DCLK3, FGF4, OR51B4, STAT4, PPIE, MAP3K1, EPCAM, RAB1A, KIT, POLR2F, TOP2A, EVPL, PROP1, WNT4, INHBA, H3C2, RAC1, PMS2, BMPR2, BCOR, BCL2L2-PABPN1, MAG, SDHB, MAP2K2, CLDN11, PRKDC, WWOX, MYZAP, STK11, DONSON, RUNX1, NOTCH1, SETD2, MUTYH, HDAC9, KCNIP4, PRDM2, MDM2, IKZF1, UGT1A7, WIF1, GNA11, CDKN2C, UGT1A10, ATP6V0A1, CSMD1, CEBPA, C14orf39, PEA15, IGFBP5, LHX4, TPMT, SPANXN2, MYC, MMP9, TNKS, FGFR3, RMDN2, DDX3X, CDC42EP3, PRDM1, AGTPBP1, BCL9, PDGFRB, TP63, MGAM, NR2C2, NR3C1, ESR1, FH, EPHA3, CGA, SORT1, MORF4L1, PCDH11X, RAD51, CDKN1B, REEP5, NOTCH3, ROS1, TH, GRM7, WDFY3, EGFR, FLT4, FANCD2OS, ADAMTS6, DBF4, RAB18, TNXB, KMT2A, TRIOBP, ARFRP1, BCL2, LTBP4, AKT3, FGF6, EGLN1, HESX1, JRK, BRCA2, PTPN11, TSC1, ERBB2, IDH2, POLR2M, MMP17, POMC, C2CD3, AR, CBR4, SOX9, TSPAN8, SPEN, STAG2, LIMD1, GRIN1, CCND2, SMYD4, WT1, GPR101, IGSF1, FANCD2, FBXO4, CBFB, IRF4, DPYD, HNF1A, CD79A, RASA4, EML4, GLI2, TP53, DOT1L, GRK3, SNAP25, HNRNPU, SON, MEN1, CACNA1S, AP3D1, CHEK2, SOCS2, PHF7, AXL, HBG2, CRLF2, DDX60L, LOXL1, ASXL1, CDKN2A, CCN6, TBXAS1, JPH2, HMGA2, CITED1, UGT1A6, GNAQ, PRDX2, URB1, PTTG1, NTRK3, SPATA16, RUBCN, NKX3-1, STAT5B, CELF4, CYP21A2, SMO, PTPRG, FGF23, MCL1, GABRR2, EGF, CDC73, PRKAA2, LRP1B, MUCL3, GRHL1, RNF43, NFE2L1, OTX2, UGT1A9, DMD, GATA3, USP8, ZNF717, OGDH, ELP4, FBXO11, UGT1A4, PARP10, EP300, NDRG4, PLEKHG1, FGF10, FANCE, GPR158, PALLD, MEF2B, AMER1, CDK12, MPL, SMAD4, RARA, MSH6, CTCF, MYCL, CDKN1A, EPHA5, IDH1, PIN4, MAP2K1, MITF, PTEN, OSBP, MAST4, RB1, PRDM8, FBXW7, IKBKE, EPAS1, ZNF333, PIK3R1, CRKL, TENT5C, MX2, AURKB, CHD7, PLSCR4, GADD45G, CIC, ADAMTS13, NBN, NFE2L2, PAX7, UQCC5, MYD88, HRAS, PAX6, MRE11, WNT9A, ATR, MCC, ZNF276, ZNF280A, DSPP, PIK3CG, FOXA1, LHX2, VRK2, FAT1, CBL, ARID1A, ZNF384, SSR3, CCR10, AKT1, SMAD2, KAT6A, GRIN2A, TRIM33, DNAAF1, HIF1A, KDM5C, ZFHX3, SUPV3L1, UGT1A8, NALF1, LUZP2, PAIP1, OR2L13, CAPN1, TSHR, POU1F1, PIK3CA, EPHB1, OCLN, CCNE1, BBC3, ABTB3, ATPAF2, NUP93, ZNF703, SPAG16, JAK1, SDHD, H3-3A, KDR, PDK1, PIM1, FANCC, CDK4, TPM4, SRP19, CTNNA1, RET, IRS2, TOE1, GATA1, TOP1, CHRM3, GATA2, RARS1, EVC, FANCA, EGFL7, FGFR4, SPOP, NF1, SPHKAP, SDHA, CTNNB1, SNX3, BCORL1, MAP2K4, CHIC2, VHL, CHSY3, ALK, ERBB3, KCNA5, MMP2, KDM6A, FLT1, TNIK, RAF1, ESR2, TFG, PAK3, MAPK9, RAD50, BAX, SNIP1, EDIL3, NRAS, XPO1, NR0B1, KLHL6, NME1-NME2, ATM, PAX5, HBE1, BTK, ZNF217, CDK6, CDKN2B, MLH1, PPP2R1A, DDR2, FANCG, CRTC3, GNGT1, TERT, SH2B3, LATS2, IL7R, CCND3, NME2, SUFU, FGF2, BLM, NF2, FLNA, LHB, HGF, MRPS25, TGFBR2, TESC, NTM, CCAR2, PTCH1, CHEK1, UGT1A5, CHD1, AOX1, CDK3, UBR4, MTOR, FANCL, SDHAF2, PDGFD, TCF7L1, ANOS1, NEUROG2, FIP1L1, OCA2, UCP3, RPTOR, ERBB4, C1orf87, EMSY, MAP1LC3B, AURKA, FANCM, SOCS1, VPS13B, MET, SMARCA4, SOS1, PBRM1, PRLR, GNRHR, CCNB1, SRP9, NACAD, GRIA1, PYCR1, NFKBIA, PALB2, FLT3, MAPK1, OLIG2, RAD51D, OSMR, UGT2B7, KMT2C, ASPM, RYR1, SLIT2, DICER1, FGF19, SIX6, AKT2, ARAF, PIK3CB, CYP19A1, KLF4, ADAMTS7, NTRK2, SKI, NTRK1, TNFAIP3, TMEM43, CRMP1, HPGD, CCND1, DNMT3A, MAX, RHEX, AHR, FSHB, WNK2, CDK8, GAS2, SLC2A5, FGF8, HMGB1, RAD51C, IGDCC4, BMP4, MYO5A, DAXX, RICTOR, EPHB2, LHFPL3, U2AF1, CEP128, CXADR, JUN, KIF1B, CDK2AP1, PROCA1, SH3GL1, SDHC, ELF2, FANCF, SRC, GSK3B, VEGFA, NKX2-1, MAP3K20, SMARCB1, BAP1, CDH1, GART, CENPE, HMGA1, AIP, CD79B, GOPC, MAN1A1, TSHB, NOTCH2, SHH, APC, PIWIL3

Column: 41467_2021_25175_MOESM4_ESM.xlsx-Data_S4-Unnamed_1
Caption: metastatic castrate-resistant disease, including men who received conventional and experimental systemic treatments (Supplementary Data **1**)  Supplementary Data 1-11
Genes (619): GRIN1, USP28, DDX3X, SOX10, GNAS, SMYD4, CYP2D6, HGF, GATA1, GATA3, MAP3K20, BMP8B, MMP2, LRP1B, SNAPC5, EP300, PDGFRA, NALF1, RNF43, UGT1A3, PCDH11X, CDK2AP1, TP53BP1, AURKA, SIRT1, CRTC3, CITED1, BMPR2, CRKL, BMP4, NRAS, INHBA, STK11, BCL2, ATAD2B, JRK, SOS1, LOXL1, CYP19A1, FGFR3, GPR101, WNK2, PRKAA2, CHIC2, SPEN, CEP128, ERBB3, KLF4, MET, FSHB, TSC2, TNXB, C1orf87, NFKBIA, NME1, IGDCC4, PRDX2, TNFAIP3, UGT1A6, SF3B1, CIC, FBXO4, PIK3CB, ANOS1, CDH1, CDKN1B, EGF, AMER1, ARID2, AR, ROS1, UQCC5, CDKN1A, KDM5A, HOXB13, PPIE, FLT1, ZNRF3, SETDB1, TOP2A, PRPF8, IKZF1, VPS13B, DICER1, TBXAS1, PHF7, NKX3-1, TET2, AXIN1, FANCE, TRIM33, BCL6, NFE2L2, NCOR1, KLHL6, PTCH1, ZNF217, GART, SNAP25, FANCC, STAT4, ADAMTS7, PRB3, SOCS2, CD79B, FGFR1, SMARCA1, MYD88, LRP2, UGT1A8, SON, POU1F1, PTPN3, KMT2A, MAPK9, TESC, TGFBR2, CRLF2, ASPM, FIP1L1, BBC3, BMPR1A, MLH1, TH, FBXW7, MED12, CCNE1, IGF2R, PIK3CG, IDH1, SNX3, OSBP, PALB2, TCERG1, ZNF276, SNIP1, FANCM, AKT3, POLR2M, LHX3, JUN, PTTG1, NR3C1, CLDN11, PEA15, FGF2, ESR1, ERG, WNT9A, CUL3, OGDH, IGF1R, RAF1, MAX, CDH13, KCNB2, RUNX1, HRAS, MSH2, GSK3B, SPOCK3, TSPAN31, GRM7, XPO1, STAG2, ITGBL1, OR2L13, POMC, ADAMTS6, GNAQ, CD79A, HNRNPU, RUBCN, NKX2-1, MAG, DOT1L, SLC2A5, DMD, ZNF333, EZH2, RAC1, BRCA2, SPANXN2, GEN1, DDR2, CTNNB1, AKT1, OLIG2, FGF14, DSPP, ABRAXAS1, NBN, MAP2K1, GALNT2, ELP4, NOTCH1, FGF3, ARAF, PARP10, CHSY3, PMS2, BCORL1, MGA, PIN4, HMGA1, PTPN11, DBF4, SIX6, GRHL1, GAS2, PPP2R1A, RMI2, BTK, ALK, GLI2, ATM, ATP6V0A1, CACNA1H, MCL1, NR0B1, KCNA5, MYO5A, HBE1, SPTA1, MMP17, EVC, EML4, CCND1, SMARCB1, FGF10, KEAP1, ZFHX3, SLIT2, FOXO3, SUPV3L1, ZNF280A, SOX3, BAP1, SPHKAP, MORF4L1, FGFR4, MTOR, PYCR1, LIMD1, CDK4, MRE11, SOCS1, PRKDC, CHD1, RAB1A, KMT2C, EPCAM, PRDM8, NME2, EPAS1, EPHB2, OR51B4, VEGFA, SORT1, AP3D1, SETBP1, TFG, GADD45B, KCNIP4, CREBBP, PDK1, SOX9, GID4, TOP1, MUCL3, RASAL2, UGT1A4, RYR1, STAB2, EDIL3, ADGRA2, KDR, MRPS25, BRIP1, CBL, FANCF, NUP93, TRIOBP, C14orf39, NACAD, IRS2, ZNF384, BARD1, CBR4, EMSY, GEMIN5, JAK3, SPAG16, MAP2K2, PLSCR4, PRKAR1A, DCLK3, SPATA16, FANCL, NPM1, IGFBP5, AHR, PIK3R2, ERF, NF1, FOXL2, AIP, FOXA1, HSP90AA1, C2CD3, FGF23, FANCD2OS, GRIN2A, TCF7L1, ABTB3, GRK3, HBG2, BCL9, BCOR, MGMT, NTRK1, SMAD4, SDHD, DNMT3A, GATA2, URB1, PAK3, UCP3, NCOR2, CACNA1S, SHH, ZMYM3, ARFRP1, KRAS, SMAD2, SH2B3, RET, ZNF717, ADAMTS13, TPMT, CCND3, RMDN2, BORCS8-MEF2B, TSPAN8, JPH2, MYCL, FGFR2, TNFRSF14, IGSF1, GCOM1, UGT1A10, LTBP4, CSMD1, LGALS3, RXRG, DDX60L, H3-3A, HPGD, CXADR, ERBB2, PIWIL3, STAT3, FGF19, USP8, CDC42EP3, CGA, NR2C2, ATRX, NDRG4, GNA13, UGT1A9, RAB18, SDHAF2, DNAAF1, S100A9, LHX4, IL7R, EGFR, U2AF1, PIK3R1, TSHR, FANCG, EGLN1, HDAC9, BRAF, IRF4, LHFPL3, LHX2, TP63, KMT2D, EVPL, FBXO11, BCAS3, XRCC2, RPTOR, NF2, ARID1A, KAT6A, ELF2, PROCA1, MDM4, AOX1, DONSON, CHRM3, SSR3, AXL, CCND2, CARD11, MAN1A1, CDKN2C, EDARADD, PRDM2, CBFB, CSF1R, FGF8, ERBB4, MMP9, PRDM1, UGT2B7, UBR4, CDK6, CRMP1, REEP5, MCC, GRIA1, LATS2, ARMC5, LUZP2, FOXA2, GNA11, ACSL3, PTPRG, PIK3CA, SOX2, RASA4, TNKS, WT1, ARID4A, TNIK, WWOX, FAT1, TOE1, MAST4, DST, SRP9, FANCD2, FH, PAX5, XIRP2, RAD50, MYZAP, FANCA, DAXX, WDFY3, CYP21A2, PAX7, MUTYH, SDHA, ZNF703, CHEK2, HIF1A, VHL, HMGB1, CDK3, CDC73, MPL, PRLR, MAGI2, CDK11A, RAD51C, FLT3, WNT4, CCN6, CHD7, NCAM1, TMEM127, TP53, CDKN2B, UGT1A1, CEBPA, CELF4, TENT5C, CDKN2A, SPOP, BCL2L2-PABPN1, OSMR, LHB, OCLN, MITF, SKI, SH3GL1, KIT, BAX, CCNB1, MBD1, CTNNA1, MX2, APC, MYC, VRK2, FLT4, NTM, KDM6A, SRC, EGFL7, EPHA5, PBRM1, POLR2F, UGT1A5, SUFU, HPSE2, SDHB, SETD2, KIF1B, GNRHR, MAP1LC3B, GREM1, IKBKE, NOTCH3, MSH6, OCA2, CAPN1, GRIN2B, KDM5C, HNF1A, SMO, CDK8, RAD51D, TSC1, CHEK1, CCR10, TMEM43, ESR2, GNGT1, EPHB1, JAK1, MAP3K1, AKT2, TRAF7, MEF2B, MDM2, STAT5B, AGTPBP1, RARA, GOPC, HESX1, RHEX, IDH2, SDHC, PALLD, MAP2K4, ACTN4, PLEKHG1, FGF4, EPHA3, BCL2L2, NME1-NME2, ASXL1, TERT, TPM4, CCAR2, ATR, C11orf65, ABL1, GABRR2, AXIN2, RARS1, TSHB, PTEN, PDGFRB, TAF1C, MEN1, OTX2, TPM3, NTRK3, PIM1, MAPK1, PAX6, UGT1A7, USP7, NTRK2, PDGFD, RAD51, HMGA2, REXO4, FLNA, RB1, AURKB, WIF1, GPR158, NEUROG2, PTGS2, BLM, DPYD, HOOK2, SMARCAD1, SIX3, JAK2, UBR2, FGF6, PAIP1, MGAM, H3C2, RPA1, SMARCA4, MYCN, SRP19, ATPAF2, GADD45G, CDK12, NOTCH2, RICTOR, MYH14, CTCF, BRCA1, CENPE, PROP1, DUSP8, NFE2L1

Column: 41467_2021_25175_MOESM4_ESM.xlsx-Data_S4-Unnamed_2
Caption: metastatic castrate-resistant disease, including men who received conventional and experimental systemic treatments (Supplementary Data **1**)  Supplementary Data 1-11
Genes (114): PYHIN1, PMS1, SMARCA1, JADE2, AKT1, AXIN2, CHD3, ZFHX3, CNOT3, ITSN2, TAF1L, FOXA1, EZH2, ZNRF3, ARID4A, KMT2A, GEMIN5, SAMD9, PIK3CB, ARID1A, CDKN2A, CHD1, USP28, RNF31, PIK3R1, MED12, TP53, COL15A1, CDK12, MATN4, UNC13D, CUL3, ERF, BRCA1, RAF1, ZNF292, ETV3, ATM, STAB2, PIK3R2, IDH1, TMPRSS2, KDM6A, CDKN1B, TAP1, PDS5A, SETDB1, RAD51B, RNF43, XPO1, COL5A3, ZBTB16, AR, EHHADH, IL6ST, SF3B1, SETD2, KMT2C, NCOR2, CHD7, TBC1D2, NDST2, PTPRC, KEAP1, RPRD2, PIK3CA, USP7, MSH2, APC, ZMYM3, PPL, PALB2, PRPF8, SPOP, SLC4A2, RB1, RAG1, MYC, CTNNB1, MGA, GNAS, BRCA2, SMARCAD1, CCND1, ITSN1, DHX30, FANCA, TCERG1, BRPF1, MLH1, MRE11, RAD51C, MBD1, NCOR1, RSPO2, MYBBP1A, CHD6, SPEN, SPATA18, CDC27, IGF2R, U2AF1, PAX6, JAK1, NOX3, PTEN, BRAF, AXIN1, TRPM4, COL5A1, ARID2, KMT2D, CDH1, MET

Column: 41467_2021_25175_MOESM4_ESM.xlsx-Data_S4-Unnamed_7
Caption: metastatic castrate-resistant disease, including men who received conventional and experimental systemic treatments (Supplementary Data **1**)  Supplementary Data 1-11
Genes (494): TERT, SMARCA4, MRE11, KAT6A, RAB18, MYH14, LHX4, SMAD2, CCNE1, KDM6A, PAIP1, BMP8B, SRC, FLT4, EGLN1, TP63, PTEN, AOX1, UBR4, CHEK2, SNIP1, PTPRG, CYP21A2, CAPN1, IL7R, CRKL, RICTOR, RAD50, KLF4, AKT2, GRIN1, HESX1, CDK4, MMP17, RET, HGF, RXRG, GRIN2B, WWOX, CDC73, TSC1, TOP2A, TENT5C, CDK6, BARD1, PPP2R1A, MYC, MAP3K1, MCL1, MAP3K20, PIK3CB, BCL2, GATA2, KMT2A, PRDM2, MAPK9, CDK12, TNKS, PTGS2, LOXL1, MAP2K4, KCNIP4, SH2B3, NBN, AKT1, S100A9, BCOR, PRKDC, U2AF1, EPHB2, PROP1, MET, LIMD1, MDM4, PTTG1, NKX3-1, BLM, PALLD, JUN, TMEM43, GRM7, RPTOR, RAF1, MYCL, SIRT1, IKBKE, PDK1, UBR2, NACAD, ASPM, EGFL7, PIK3CA, CCAR2, CHSY3, FGF19, SRP9, POMC, HPGD, PIK3R1, ARMC5, KIF1B, MCC, AXL, KRAS, GADD45B, CACNA1S, APC, PAX5, NR0B1, FGF10, MAST4, PLSCR4, IGSF1, FGF4, BRIP1, STAT4, BCAS3, MDM2, OSBP, FH, EZH2, CTCF, CCND3, VHL, GRIN2A, ARID2, JAK2, ZNF280A, WDFY3, OGDH, PRDM1, SNX3, RUBCN, EGFR, FANCA, GNAS, HSP90AA1, FSHB, PRB3, PROCA1, MGAM, HOXB13, FANCG, MUCL3, TESC, TMEM127, BAX, MAP2K1, SKI, BMP4, SHH, PRDM8, SPHKAP, GPR101, MSH2, LHX3, DCLK3, NF2, ADAMTS6, AHR, TPM3, DPYD, OR2L13, STAG2, RUNX1, SOX3, PMS2, AR, MMP9, LRP2, CHD7, FGF2, ATAD2B, MEN1, CCNB1, CTNNA1, ARAF, FANCM, FAT1, PDGFRB, AKT3, ATR, PRKAR1A, LHB, MUTYH, SLIT2, SMO, IRF4, HPSE2, CDH1, SPATA16, SMARCB1, FGFR1, IGFBP5, EPAS1, AURKA, FOXA1, NTRK2, DDX3X, TOP1, PIM1, VPS13B, CXADR, GLI2, GNAQ, DICER1, MITF, FGFR3, FLT3, TFG, ZNF703, TNFAIP3, BRAF, DMD, FBXW7, PARP10, UGT2B7, IDH2, MPL, TSHR, ARFRP1, ATM, SSR3, NF1, FGF23, AURKB, KCNA5, FGF14, CSF1R, CITED1, SORT1, PIWIL3, C2CD3, CSMD1, CRTC3, MAP1LC3B, NFE2L2, TRAF7, MAN1A1, FBXO4, BTK, WNT4, ZFHX3, FGF6, FGF3, TCF7L1, CACNA1H, MYO5A, HRAS, CHEK1, SDHC, CHD1, USP8, FGF8, CRMP1, SMAD4, ATRX, NR2C2, PYCR1, CIC, SUPV3L1, XPO1, GSK3B, ZNF333, TNFRSF14, SOS1, KIT, OTX2, AMER1, TSC2, WT1, BRCA2, RAD51, VEGFA, H3C2, PTPN3, JAK1, GRIA1, FANCD2, BAP1, ACTN4, MAPK1, MAX, RARS1, EPHA3, FGFR4, KMT2C, ZNF717, MAG, RB1, ERBB2, MSH6, EMSY, HMGB1, JPH2, WNT9A, NOTCH2, GPR158, GREM1, ARID1A, FANCL, NFKBIA, SON, NDRG4, NR3C1, SETBP1, ABL1, MX2, TBXAS1, PIK3CG, ADGRA2, GADD45G, IKZF1, CREBBP, HIF1A, PALB2, POU1F1, HMGA1, CCND1, NOTCH3, EML4, C1orf87, NFE2L1, ALK, GALNT2, LUZP2, CDC42EP3, GID4, REXO4, GRK3, CDKN1A, TNIK, MLH1, CDKN1B, BCL9, SUFU, PCDH11X, PAK3, TPM4, KEAP1, RASAL2, BMPR2, CBFB, FANCE, SPANXN2, STAT5B, HNF1A, NRAS, IGF1R, GRHL1, CHRM3, FGFR2, EDARADD, FOXL2, AIP, PBRM1, PAX7, RHEX, NTRK3, KMT2D, TH, BBC3, NALF1, ERBB4, RAB1A, CRLF2, SPOCK3, DNMT3A, ASXL1, MAGI2, UCP3, SPEN, BMPR1A, IRS2, JRK, MYD88, URB1, CCND2, CARD11, SPAG16, SPTA1, FLNA, DAXX, MGMT, STAT3, NTM, LATS2, EPHA5, DBF4, EPHB1, OCA2, PRLR, TSHB, NTRK1, EPCAM, SOCS2, RAC1, AGTPBP1, PTPN11, MTOR, GNA11, GATA1, ELF2, MMP2, ATP6V0A1, EGF, ERBB3, LGALS3, CGA, CD79A, H3-3A, STK11, CDK8, NOTCH1, FLT1, CLDN11, CELF4, ROS1, TPMT, TGFBR2, CDKN2C, ERG, GNA13, PAX6, TET2, KLHL6, EDIL3, RARA, RPA1, PTCH1, KDM5A, WIF1, MED12, LRP1B, HNRNPU, CTNNB1, NPM1, TP53, ATPAF2, MAP2K2, ANOS1, CBL, RYR1, BCORL1, JAK3, SH3GL1, GNGT1, CENPE, MYCN, IDH1, RAD51C, PLEKHG1, SETD2, ZNF217, SDHA, HMGA2, WNK2, NCAM1, HDAC9, KDR, LHX2, CCN6, IGDCC4, FANCC, SIX3, ESR2, CDK2AP1, FOXO3, DDR2, SDHB, DNAAF1, GATA3, NUP93, ABTB3, SLC2A5, DOT1L, CD79B, ADAMTS7, EP300, DST, BRCA1, SF3B1, ESR1, LTBP4, SDHD, TRIM33, KDM5C, PDGFD, GABRR2, LHFPL3, SPOP, PRKAA2, CDH13, TSPAN8

Column: 41467_2021_25175_MOESM4_ESM.xlsx-Data_S4-Unnamed_12
Caption: metastatic castrate-resistant disease, including men who received conventional and experimental systemic treatments (Supplementary Data **1**)  Supplementary Data 1-11
Genes (589): SPATA16, MUCL3, CBL, SPTA1, GNGT1, RICTOR, CBR4, CCND2, ELP4, FBXO11, BCORL1, FANCC, AGTPBP1, CDKN1B, DDX60L, CDH13, GID4, ALK, SNAP25, IGFBP5, TESC, CIC, STAG2, FBXO4, KMT2D, IGDCC4, CBFB, TPM4, NR3C1, JAK3, HMGA1, MAP1LC3B, MGMT, LHX3, DONSON, XPO1, FGF23, TPMT, CXADR, PBRM1, PTTG1, GOPC, SMARCA1, SOCS1, IL7R, CHIC2, TP53, WWOX, REEP5, CDKN1A, DSPP, RAB1A, FGF10, FANCG, MAP3K20, JPH2, PIK3R2, ERBB3, SLC2A5, AOX1, LOXL1, ABL1, ERG, ASPM, SDHA, DOT1L, RARS1, PAK3, EPAS1, PALB2, SOX3, HDAC9, TNIK, PIK3CG, UGT2B7, CDC73, JRK, OTX2, FANCL, ARID4A, NR2C2, MAST4, PRDM2, CHEK2, PIN4, GATA2, PRDM8, CRLF2, MYCL, ZNF276, CACNA1S, NF2, RAD50, ATM, OCA2, GNAS, PMS2, TRIOBP, SNAPC5, IGSF1, HPGD, FGF3, GABRR2, FLT4, CCN6, EVPL, PPP2R1A, PLSCR4, NCOR1, DMD, ADAMTS6, STAB2, FANCD2OS, GRM7, UGT1A8, PARP10, GATA1, ATP6V0A1, ELF2, APC, SMYD4, EMSY, NBN, OR2L13, FGF8, CLDN11, XIRP2, HMGB1, IKZF1, BCOR, GRIA1, MUTYH, MAP2K4, ANOS1, KAT6A, SMN1, ADAMTS13, POMC, SLIT2, RARA, SMARCAD1, SETBP1, SETDB1, TOE1, GLI2, SMO, FBXW7, SUFU, VHL, PTPRG, FGF14, MGAM, TENT5C, DICER1, PEA15, FLNA, WIF1, GSK3B, PRLR, CAPN1, AKT2, U2AF1, WNT4, AKT3, ADAMTS7, GRK3, FSHB, PRDX2, SDHB, OLIG2, SMAD4, NTM, EML4, RPTOR, GNAQ, AHR, TNKS, JAK2, TP63, CUL3, MTOR, MEN1, FAT1, PIWIL3, CREBBP, PAX5, HGF, LHX2, BMPR1A, NOTCH3, ZNF217, BCAS3, AURKB, HSP90AA1, USP28, ERF, TAF1C, MYO5A, PTPN3, JUN, TSHB, NFE2L1, SMAD2, PDGFD, BAP1, GRIN2B, KCNIP4, TERT, C14orf39, RAD51, FOXL2, GNRHR, CCNE1, LHB, PAX6, NPM1, TOP1, CDH1, LRP2, TSC1, SMARCA4, NTRK1, MYH14, PROP1, HNF1A, TFG, MED12, KDM6A, CACNA1H, SKI, EVC, RAD51C, RMI2, IDH1, NR0B1, CCND1, SPOCK3, PIK3CB, VEGFA, SPANXN2, CTNNB1, GADD45G, MRE11, STAT4, TSPAN8, BRIP1, GREM1, RAB18, NOTCH2, PAX7, CTNNA1, PALLD, UQCC5, BTK, PYCR1, ARID2, GNA13, EZH2, PIM1, CYP21A2, CHRM3, CDK6, SRC, PTCH1, TET2, USP8, CD79A, CSF1R, URB1, EPHB2, SIX3, CHD1, JAK1, DNAAF1, KIF1B, AXIN1, OCLN, FGF6, RB1, MDM4, MMP9, CARD11, ZNF333, NCAM1, MLH1, KLHL6, KMT2A, INHBA, MITF, PLEKHG1, KDM5C, RAC1, GEMIN5, ATAD2B, FANCF, MCC, HRAS, DBF4, FOXO3, NUP93, BRCA1, FGFR4, SIRT1, AXL, KEAP1, MORF4L1, MAN1A1, SDHD, MYC, SOX10, EPHA5, IRS2, TCERG1, MAX, NEUROG2, C1orf87, KRAS, PIK3R1, MDM2, EPHA3, SPAG16, WT1, MSH6, SSR3, IRF4, LHX4, GRIN1, RPA1, OSBP, FIP1L1, FGFR3, CYP2D6, MYCN, SRP9, CDC42EP3, MRPS25, EGFL7, TCF7L1, RNF43, UBR4, BRCA2, NACAD, ROS1, CD79B, NFE2L2, OSMR, PRKAR1A, PDK1, PROCA1, AKT1, DNMT3A, RMDN2, FANCE, BCL9, HPSE2, NALF1, BMPR2, SOX9, NKX2-1, MAG, PRPF8, AIP, UCP3, LATS2, ZNF703, REXO4, EPHB1, MMP2, TNFRSF14, FANCD2, TSPAN31, MPL, SF3B1, DDR2, FGF4, KIT, SH2B3, ARID1A, ERBB4, TMEM127, EP300, CRTC3, CRMP1, RYR1, TSHR, SRP19, TNFAIP3, ESR2, MAP3K1, LHFPL3, SOCS2, PDGFRB, MAGI2, MMP17, SUPV3L1, CGA, PIK3CA, EGF, FANCA, CITED1, FH, TH, STAT3, VPS13B, FGF19, SH3GL1, SOS1, CELF4, SNIP1, PRB3, LIMD1, ATR, RET, CCNB1, LUZP2, BRAF, GPR101, FOXA2, VRK2, NCOR2, GADD45B, WDFY3, TOP2A, CDKN2A, ACSL3, MAP2K2, WNT9A, GRHL1, ZNF280A, HOXB13, H3C2, CTCF, GATA3, NRAS, TPM3, PHF7, KDM5A, AR, NOTCH1, KDR, MCL1, EDARADD, COX20, RUNX1, KCNA5, TGFBR2, HNRNPU, TRAF7, CEBPA, SETD2, FGF2, KLF4, ADGRA2, NFKBIA, FANCM, OGDH, RASAL2, TBXAS1, GART, POLR2F, PTPN11, HMGA2, PAIP1, FLT3, KMT2C, NDRG4, BCL2, HOOK2, ERBB2, RUBCN, ESR1, ZFHX3, RHEX, GNA11, CHSY3, SPHKAP, AXIN2, SPEN, GAS2, USP7, IDH2, BLM, MX2, MSH2, TRIM33, ABTB3, FOXA1, ATRX, FGFR2, BBC3, GPR158, CCND3, GRIN2A, C11orf65, CDK8, LRP1B, ZNF384, DCLK3, ITGBL1, AMER1, SIX6, ASXL1, PRDM1, SMARCB1, EDIL3, UBR2, MAPK9, ZNF717, CRKL, PTEN, MET, HBG2, MAP2K1, KCNB2, AURKA, CENPE, SNX3, IGF2R, CEP128, ACTN4, DDX3X, HESX1, AP3D1, NTRK2, NTRK3, STAT5B, PDGFRA, WNK2, C2CD3, PRKAA2, CHD7, EGLN1, OR51B4, MGA, BMP4, ARFRP1, TNXB, SPOP, SDHAF2, PRKDC, NF1, PTGS2, TSC2, BMP8B, CSMD1, CDKN2C, LGALS3, S100A9, FLT1, PCDH11X, IKBKE, GALNT2, CCAR2, ZNRF3, ARAF, NKX3-1, HBE1, SDHC, CDK2AP1, MAPK1, HIF1A, DPYD, CYP19A1, CDK4, SHH, CHEK1, SON, DAXX, MYD88, EGFR, SORT1, EPCAM, IGF1R, ARMC5, POU1F1, LTBP4, TMEM43, STK11, BAX, CCR10, RXRG, BCL6, FGFR1, RAF1, BARD1, CDK12, ATPAF2, PPIE, MBD1

Column: 41467_2021_25175_MOESM4_ESM.xlsx-Data_S5a-Unnamed_1
Caption: metastatic castrate-resistant disease, including men who received conventional and experimental systemic treatments (Supplementary Data **1**)  Supplementary Data 1-11
Genes (194): KCNA5, BTK, CTNNB1, GLI2, SIRT1, ADAMTS7, TRIM33, MAP3K1, UGT1A9, ATAD2B, SETDB1, TERT, FGFR3, MET, GRM7, NEUROG2, FANCA, HOXB13, FOXO3, EPHB2, ARID2, PARP10, NTRK2, ERBB4, SETD2, MYO5A, MLH1, BCORL1, XIRP2, WNK2, BLM, MEN1, CEP128, LHX3, PBRM1, UGT1A10, SDHA, MUCL3, TP53, TENT5C, TP63, SPOP, PCDH11X, MRE11, CTCF, MSH6, SON, TCERG1, DST, ATR, SHH, GPR158, MAST4, MYCN, RYR1, DCLK3, CAPN1, SMAD2, NOTCH2, JPH2, TSC2, PTEN, ZNF717, CYP2D6, MGA, UGT1A4, LHFPL3, POU1F1, FOXA2, KMT2D, CHEK2, NTRK1, RAD50, ARFRP1, GATA2, IRF4, TGFBR2, PDGFRB, PIK3CA, ATRX, UBR4, LOXL1, AKT1, CRMP1, ASXL1, IGF1R, ATM, PRDM1, NOTCH1, NCAM1, MYC, SUFU, DMD, IGF2R, KMT2C, EP300, FANCL, MAN1A1, MYH14, FOXA1, AXIN2, ARID4A, SIX3, AKT3, SOX9, GID4, TOP2A, NKX3-1, MGAM, VPS13B, AR, FANCM, CCAR2, RB1, GRIN2A, SPTA1, RET, IRS2, DICER1, PPP2R1A, HGF, CSMD1, CDK12, TSC1, STAT4, SOS1, DOT1L, SKI, MUTYH, OGDH, TSHR, SUPV3L1, PRDM2, CACNA1H, SRC, RXRG, TNXB, PRKDC, BAX, FANCE, MAG, NFE2L1, ABL1, ZFHX3, JAK3, BBC3, FGFR4, SETBP1, ZNF703, CDKN1B, SMO, MSH2, KMT2A, PTPN11, AXL, ROS1, GATA3, XPO1, ZMYM3, LTBP4, LRP2, ERF, PRLR, UGT1A5, APC, NR3C1, CRLF2, NOTCH3, NCOR1, LATS2, NALF1, ASPM, RNF43, FGF3, NF1, NCOR2, SPEN, AIP, ARID1A, WNT4, BRCA2, BRCA1, GSK3B, LRP1B, EPHA5, TH, FANCD2, ADGRA2, MTOR, POMC, UGT1A7, PTCH1, MITF, MAP2K2

Column: 41467_2021_25175_MOESM4_ESM.xlsx-Data_S6a-Unnamed_1
Caption: metastatic castrate-resistant disease, including men who received conventional and experimental systemic treatments (Supplementary Data **1**)  Supplementary Data 1-11
Genes (74): KMT2A, MDM2, SPOP, AKT1, XPO1, FOXA1, U2AF1, ZNRF3, USP28, KMT2C, TP53, KEAP1, CDKN1B, APC, ERF, AXIN1, SETDB1, IGF2R, KMT2D, ARID2, NCOR2, ATM, PAX6, SUFU, CDKN2A, CHD1, IDH1, PIK3R1, MYC, MET, EZH2, PALB2, MRE11, SMARCAD1, BRAF, AXIN2, USP7, ERBB4, SPEN, ARID1A, NCOR1, BRCA2, AR, PIK3CA, GEMIN5, PTEN, MBD1, RB1, CTNNB1, PIK3CB, BRCA1, CCND1, ZFHX3, AKT3, ARID4A, SMAD2, FANCD2, MSH2, KDM6A, GNAS, CUL3, MGA, SETD2, PIK3R2, FANCA, CDK12, CDH1, TCERG1, CHD7, RAF1, STAB2, PRPF8, MLH1, JAK1

Column: 41467_2021_25175_MOESM4_ESM.xlsx-Data_S6b-Unnamed_1
Caption: metastatic castrate-resistant disease, including men who received conventional and experimental systemic treatments (Supplementary Data **1**)  Supplementary Data 1-11
Genes (288): TERT, H3C2, PIK3CA, ZNRF3, MYD88, PAX6, BMPR1A, MOB2, CDKN2B, FANCC, AR, EZH2, MAP3K1, ERBB3, MAN1A1, RAD51C, ERBB4, SOS1, PDK1, MITF, MGA, SMO, WT1, AXIN1, SUFU, NF2, MGAM, BAP1, PRKDC, GOPC, CDK6, CDKN2A, PIK3CG, NF1, XPO1, IKZF1, IGF2R, ARID2, SMARCA4, KMT2C, INHBA, FOXA1, GNA11, KDR, KEAP1, PIK3R2, SOX2, FANCE, CEBPA, KDM6A, CDC73, JAK1, KLF4, FLT1, AURKB, CBL, PRDM1, CDK4, MDM2, KIT, NFKBIA, EPAS1, FANCG, FGFR1, MPL, FGF10, PIK3CB, MTOR, NTRK2, SDHB, JAK2, RAD51, CDKN1B, IKBKE, KCNB2, SDHD, CIC, IRF4, RET, MED12, BCL6, SETDB1, MAP2K1, NOTCH2, JRK, RAC1, U2AF1, TPM3, ATM, PIK3R1, HMGA1, MLH1, RAD50, NTRK3, SF3B1, CHIC2, NKX3-1, PIM1, MSH2, DUSP8, CHD7, STK11, ZNF703, DDR2, EP300, PBRM1, MEF2B, CSF1R, IDH1, TP53BP1, PMS2, SETD2, PTPN11, AKT2, ZMYM3, ZFHX3, MCL1, SDHAF2, BLM, TH, KLHL6, GNAQ, CHEK1, FGF4, MSH6, BRCA1, MUTYH, MDM4, SMAD2, CDK11B, CDH1, CREBBP, MET, AXIN2, SRC, PRPF8, ASXL1, EML4, KRTAP5-2, PALB2, SKI, ATR, FANCL, RB1, ERF, RAD51D, VEGFA, TNFAIP3, NCOR2, CCND3, MYC, PDGFRB, IL7R, TNFRSF14, ERBB2, CTNNB1, CENPE, FGFR2, BCL9, EPHA3, SPOP, RUNX1, IDH2, USP28, GEMIN5, FGFR3, FGF3, FLT3, APC, GATA3, TET2, NCOR1, FOXO3, ERG, STAT3, TP63, EPCAM, TP53, HGF, EGFR, MAP2K4, AXL, FANCA, CARD11, SDHC, STAB2, RNF43, FGF19, CRKL, GABRR2, EPHA5, CCNE1, CHEK2, BRCA2, SMARCB1, SMAD4, FAT1, KRAS, FBXO11, DNMT3A, H3-3A, FANCF, ROS1, MAPK1, EPHB1, SMARCAD1, PTCH1, BCL2, HRAS, LRP1B, STAT4, ZFHX4, EGFL7, NOTCH1, RAF1, CTNNA1, NRAS, FOXL2, SPEN, IRS2, CDKN2C, FIP1L1, ARID1A, JUN, FH, NBN, USP7, HNF1A, TCERG1, GATA2, ARID4A, SDHA, CUL3, TOP1, FGFR4, PTEN, CDK12, IGF1R, VHL, CDKN1A, KMT2D, MYCL, SMARCA1, CGA, PARP10, MBD1, NTRK1, KAT6A, AKT3, TSC1, CTCF, CDK11A, CHD1, FANCD2, BARD1, TNIK, CCND2, MEN1, DAXX, GNAS, CCND1, BRAF, TMEM127, MYCN, PDGFRA, KMT2A, ALK, NFE2L2, ESR1, FBXW7, CLDN11, TRIM33, MRE11, FLT4, AKT1, AURKA, RICTOR, DCBLD1, SNX3, PAX5, TFG, GSK3B, TSC2, ACSL3, RPTOR, PAX7, ABL1, TGFBR2
